Paper: PMC11594294
Gene lists read by software from the paper's tables and supplementary files (Rummagene). Names were converted to human gene symbols, whatever the organism studied; row order is not kept.

Column: ijms-25-12293.nxml-Table_2-Gene
Genes (10): GALM C3orf22 CXCR5 AKNA KCNK6 ZNF626 KRTAP5-6 SMIM5 TPCN2 STON1

Column: ijms-25-12293.nxml-Table_3-Gene
Genes (10): STON1 ZFAND2A KCNK6 TNFRSF19 PYY GBA1 C3orf22 ZCCHC10 ZNF429 CADM1

Column: ijms-25-12293.nxml-Table_4-Gene
Genes (10): ZNF440 ISL1 HILPDA IL7 LIMK2 ATRIP ACR RASL11B FLT1 SNAP29

Column: ijms-25-12293.nxml-Table_5-Position
Genes (18): SRBD1 GAD1 MNAT1 PLAAT1 LITAF ACY1 GRINA SPTSSB APC GBA1 KRT34 FOXJ3 INSM1 GABRB3 GRIN2C SLC19A1 RNASE6 NR4A2
